Paper: PMC8435426
Source: Rummagene, which extracts columns of genes from supplementary tables. Genes are given as human symbols even where the study used another organism, and not in the table's order.

Column: JCMM-25-8715-s001.xlsx-Supplement_data-Unnamed_0; JCMM-25-8715-s001.xlsx-Supplement_data-Unnamed_49; JCMM-25-8715-s001.xlsx-Sheet2-logFC_20; JCMM-25-8715-s005.xlsx-Sheet1-Gene_name
Caption: However, with two exceptions (GSE43490 substantia nigra and locus coeruleus), all data sets (File **S2**)  File S2  Click here for additional data file
Genes (16): ANAPC1, BIRC6, CBL, CUL2, CUL3, FBXW8, HUWE1, KEAP1, NEDD4, NEDD4L, TRIM37, UBE2D3, UBE2J2, UBE2R2, UBR5, WWP1
